Paper: PMC5367950
Source: Rummagene, which extracts columns of genes from supplementary tables. Genes are given as human symbols even where the study used another organism, and not in the table's order.

Column: v1.xml-Table_1-Genes_with_hypomethylated_DMRs
Genes (24): ADRA2B, CACNA2D4, AKAP10, COG1, CHMP6, CHST13, EGFR, CAPN15, CHST2, ADORA2B, BTN1A1, CRLF1, ATP8B1, CNTFR, CYP26C1, DOT1L, CDH4, PVALEF, FAM90A1, AMH, CARM1, ASB16, COL27A1, C3

Column: v1.xml-Table_1-Unnamed_1
Genes (20): IRX1, JSRP1, EPHA1, HCN2, EVA1B, GNA15, KLHL26, KCNK15, FOXQ1, LHX9, MINAR1, HSBP1L1, IL17RD, GJD2, DPP9, INS-IGF2, KCNE4, JAK3, FRAT1, DUSP5

Column: v1.xml-Table_1-Unnamed_3
Genes (15): PABPC1L, PIP5KL1, TES, SPTBN4, SMG9, SHH, RSPO3, PRR35, PDP2, RASL11A, STPG2, PGAM2, CAVIN3, PAX9, PRKCG
